Source: Rummagene, which extracts columns of genes from supplementary tables. Genes are given as human symbols even where the study used another organism, and not in the table's order.

Genes (392): PABIR2, DGCR2, UBL4A, IQSEC3, SLC1A1, BOLA2, AP3M1, ZFYVE27, ARHGEF25, CHORDC1, CERK, TMEM200C, PLA2G15, TTC39B, CELF6, EPN1, UBE2G1, TTPAL, FOXJ2, ANKRD27, LY6K, RAB35, VN1R1, CMIP, DNM1, EXOSC2, HEXIM2, MXRA7, TMOD2, ARMCX2, UBXN6, NAPB, SLX4, OCRL, INSM1, ALDH1A2, UBASH3B, DLGAP2, LSM14B, BBC3, RAB6A, CKAP5, NOL4, IFNAR1, BMS1, FGF8, UPF3B, CALB1, FAM110A, NR4A1, SEH1L, ZMYND11, NSMAF, BCAS3, GPR68, OPCML, BAG4, ERCC2, KCNC3, BSPRY, PTF1A, TTC5, FRRS1L, SOHLH2, CBFA2T3, MC4R, RPAP1, PRMT7, TSPAN19, SREBF2, RAB40B, MZT1, SLC7A4, APBB1, ELK3, DUSP8, ST8SIA5, KCTD4, DNM1L, SAMD15, CYTH2, MAP2K1, POLR2C, TAMALIN, ZNF106, MGAT3, RCCD1, ZNF181, ISLR2, PPP1R16B, HSP90AA1, WNT5B, KCNH3, ZSWIM9, ZNF521, KBTBD6, ZGLP1, RRN3, KLHL34, TUBB4A, BEGAIN, NKX6-3, MFSD12, DNAAF2, SRRM3, RABGGTA, ZC3HAV1L, PVALEF, RNMT, CALB2, FASN, ATP6V0E2, REX1BD, NUAK1, PFKM, HSDL1, PBX3, FOXK2, GABRA5, CDKL5, ZFP91, SLC43A2, GOLGA2, ZNF33B, TOX4, NDEL1, FRAT2, RCVRN, MTMR9, USP2, GRAMD1B, PLD3, ALKBH8, SIRAL2, SLC39A4, DMWD, HDAC5, DPP3, FIBCD1, FOXH1, BAIAP2, CILP2, NUDT4, ZC4H2, GIT2, NAPA, ABHD12B, SORCS3, KCNK4, CREBL2, ATP6V0D1, DPH1, FITM2, ZNF574, RASGRP2, BMP2, GRIN2A, CSNK1D, AFG2B, ESYT2, SEZ6L, FZD3, ADCY9, TRPM2, CASK, UBL3, CDC25B, SYTL2, SERGEF, ST8SIA1, VLDLR, SCX, NF1, FHOD3, ABCA3, MICU1, ATL1, TCERG1L, GAREM1, SYT13, CNTNAP1, C19orf73, INA, WNT11, RPUSD4, GFOD2, GSE1, YEATS4, ASH2L, CDK5, TOM1L1, CLDN6, DTX1, WDR25, B9D2, CIAPIN1, SYNE4, AACS, DOC2A, NRBF2, DNAJC24, CD99L2, HSPA5, GLS2, ERCC6L2, LRRC56, DRD2, DAAM1, LBHD1, ZNF587B, CBX5, FAM171A2, TLE6, RTL5, TSLIG3B, VTI1A, TOMM40, ZNF551, ZNF839, KIRREL3, ZNF69, POLR3E, POLD3, DIPK1B, TMEM245, ST13, CPNE7, SEL1L, B4GALT6, MESP2, METTL1, SYNDIG1, KPTN, WIZ, PIP4P1, SLC35F4, EEF2, ZP1, FAM110B, CCNE1, C20orf202, COL2A1, PNMA8A, ZNF317, HERC1, RNF20, TIGD7, PROSER3, CERS3, TAF6, FNDC3A, MAGED2, C1QTNF4, ACE, GNPTAB, DEAF1, PFAS, RBFOX2, ZNF25, UNC13B, TASP1, PPP2R1A, SAFB, STRN4, SYT15, EYA1, FAM171A1, ST8SIA2, IFITM10, CEP41, DDX21, CLCN7, GLE1, ZNF653, ENDOV, RAB3D, HAS1, NKX1-2, UBE2Z, DDX3Y, CEP170B, PHLPP2, ZNF169, NT5DC3, ARHGAP20, ALG11, TMC2, ASPHD2, KRAS, IRGQ, PNMA6A, PJA1, NHS, PGAP6, TTC39C, MINK1, DISP2, PANK2, TOM1, DSN1, MBOAT7, C15orf61, SPTBN2, BLTP3B, KCNN4, CENPP, NPIPA2, C12orf75, NCALD, GABARAPL1, DDX24, SLC23A2, HACD1, FRMPD4, USP22, SV2B, MYRFL, CHRNA3, SHF, ABTB3, PNMA1, ARHGDIA, TERF2, TSPAN18, NECAB3, CCND2, MYO5A, ZFYVE1, PANX2, ATOH7, INTS6, MATK, REXO1, NACC1, P4HA3, SLC68A1, CDHR1, CYGB, CACNG5, PABPC1L2A, AMN1, UTP23, SDR16C5, RERG, VPS13A, ARVCF, CACNG3, TIRAP, GATC, DDX54, AP3B2, VPS35, SNRPN, PPIP5K1, CRIP2, TBC1D24, ACOT4, DUSP14, MCM4, OTUB2, PPP1R3F, RHOF, TIMM10B, TRAPPC6B, CUX2, TACC2, NR2E3, ZSCAN22, C17orf100, ICAM5, HABP4, LCTL, ZDHHC24, BCL7A, CA7, ADNP, TMEM74B, DBH, ACACA, ADAMTS13, MAPK1, SNAP29, CUL2, TTC7B, CSRNP2, ZCCHC18, UPK2, TMEM191C, CTSF, VSTM2L, TMEM74, SCARB1
Column: elife-70779-fig8-data2.xlsx-Raw_enrichment_results-Unnamed_97
Caption: of the adjusted p-value of each term. See also Figure 8—source data 1 and **Figure 8—source data 2**  Enrichment results of the genes in the consensus module (colored ‘turquoise’)

Genes (391): RAD21, NAPA, NT5DC3, TSHZ3, KANSL2, CABP1, ZNF174, CES3, PTPRA, VSTM5, PPP2R2D, RAP1GAP2, ZNF574, DOK4, RABL6, TAFA5, PEG3, C2CD5, RNMT, LEO1, UNC119, BAIAP2, COX11, POLD3, TRUB2, FBXO31, HDHD2, RBBP7, PPP5C, HPX, DLK1, TMUB2, TESK1, CKAP2, PPFIA3, JMJD6, CDR2, ZNF484, MAFG, PLBD2, ATP7B, PTER, SPATA2L, RUNDC1, ZNF441, XKR7, SYBU, TMEM132B, CABYR, ZBTB7A, TTI1, GOLGA2, ADAD2, CDH7, ERC1, ZNF618, VPS39, PLEKHA1, MAPRE2, LONP1, DNM1L, FRRS1L, PDYN, RAI2, RALGPS1, NALF2, TRAPPC14, LRRTM3, ESCO1, CCDC88C, RAB2B, B3GNT4, NXPH3, RANGAP1, XPNPEP1, LYPD5, TLE5, POLR1G, LARP4B, SLC2A6, SLC25A16, ZNF503, ANK1, AZIN1, ADCYAP1, RORA, KITLG, RASGRF1, MAP4K2, SMPD3, MBD2, CACNG4, ORC6, PNMA6F, SCN3B, PDCD11, NUDT10, SCARF2, ASB8, EIF2S3B, CYP1A1, PHLPP2, UBE2L3, TADA2A, ACTR6, MED26, LRRC37B, PDXDC1, DDX10, CDK17, GSK3A, EDC4, CCNY, CLEC16A, BICDL2, ASB7, RTN4RL2, PPP4R4, CCNF, LMNTD2, TTPAL, SFRP5, KCNMA1, FKRP, CORO7, PHOSPHO1, KBTBD11, G6PD, SS18L1, PANK2, TDRP, GRIN3A, SRPRA, PVALEF, PRC1, CAMSAP3, CDKL5, CHGA, CATSPERZ, KLHDC2, ZNF821, RITA1, SPTBN2, KCNG1, NOP9, ERCC6L2, KCNN4, PRPF40B, PLPP7, MAPK8IP2, ENTPD6, STAR, RSPO4, FAM161B, DLG4, KIAA1549L, RASD2, MN1, UNC119B, ZKSCAN2, GAS7, RBM23, TJP3, TBCD, KRT86, PIGQ, CRY2, ZNF367, AGAP3, KATNAL1, TCF20, SYNE4, TEDC1, SNAPC3, ARMCX5, AHSA1, FKBP1A, FMNL1, SLITRK4, ZNF671, ABHD12B, MIEF1, HK1, GRIK4, GVQW3, BMS1, FBXL14, AMN, PLPP6, CCNA1, GRIA3, PNMA1, MAPK8IP3, DDHD2, CKMT1B, CHIC1, PRDM4, PDHA1, ZNF814, CARMIL2, ASPHD2, MAPK3, SPTY2D1, ATP23, ACOT9, SCRT1, YARS2, RANGRF, VPS26B, ACP2, FDX2, ZNF30, SEMA6B, KLHL33, MTFMT, ZNF584, RILP, CCDC87, KBTBD7, KIFC2, SLC30A4, MYZAP, TOP6BL, DAAM1, KCNMB4, LENG9, TRUB1, CLPTM1, BRI3BP, ATCAY, ZNF106, KCNV2, BPNT2, NOS2, FAM174B, ATP2A2, C17orf107, NR4A1, FOXK2, BSCL2, JKAMP, USP51, SPNS2, CDH2, PPM1F, MAP2K5, HSP90B1, TRAF3, PBX4, SPHK2, PTPN20, MEST, AFG2B, USB1, GPR158, SIK2, NECAB2, RALBP1, ERICH6B, NECAB1, B9D2, KCTD17, SLC25A17, ATP6V0C, NPIPB12, SLC4A8, CDS2, JHY, ASB16, GGT7, CLTCL1, CYB561, TRIM9, PXDNL, ZDHHC24, FIBCD1, CERK, TMEM143, CLIP3, HECTD4, NPM3, CTSD, MACROD2, AHNAK2, FBXO33, GPATCH1, LRRC57, PLCB1, THEM6, ACTR3C, ASPDH, PNMA3, CITED1, PLPPR2, SLC33A2, PRPF19, SPTAN1, PPME1, FAM90A1, TLE4, CCDC86, AR, MMS19, UBXN2B, TM7SF3, CDADC1, ST8SIA2, AARS1, CHRDL2, DNAJC28, SOCS7, ZNF280B, PTGES3, PPP1R1A, SPIRE2, PTPRO, STAM, NEIL2, NTN4, ENTREP2, RASGRP1, HCN4, CA8, SLC37A4, ACTR1A, CALHM1, ASXL3, STK26, RIC8B, EPB41L4B, EXTL3, SLC9A7, ZNF878, TMSB4Y, SLC23A2, ZNF610, SUMO3, ZFP90, TP53I11, ZNF468, PNMA8B, RIOX1, KLHL26, SACK1D, MEIS3, MSC, YWHAG, LRIT2, TCF25, TRAP1, PIN1, CELF4, C15orf61, SRC, CLEC2L, KCNK15, ME3, RET, ADAM11, ZW10, ABRAXAS2, NPIPA5, UNC45A, DDX24, SHANK3, MCU, MAPKAP1, SYNDIG1, TMOD1, EPS8L2, TIGAR, ZNF541, BEGAIN, GALC, CDKN1B, ZNF551, SKOR1, MYH10, ZNF592, PALM3, KLF16, FRMPD3, BAHD1, L3MBTL2, ZNF215, PARP6, WDR5, KIRREL3, KLF5, CCDC47, SNURF
Column: elife-70779-fig8-data2.xlsx-Raw_enrichment_results-Unnamed_98
Caption: of the adjusted p-value of each term. See also Figure 8—source data 1 and **Figure 8—source data 2**  Enrichment results of the genes in the consensus module (colored ‘turquoise’)

Genes (392): CCDC184, NRXN3, SDCBP, PPP2R5B, OPRK1, ST3GAL2, ALG12, NCBP1, FSIP1, PANX2, GATD1, ZNF132, ATP6V1C1, CLMP, LYNX1, RTN1, ABCF2, MLLT1, MATK, ANKS1B, NXPH3, MBTPS1, KIF3B, ZNF563, HS6ST2, THYN1, SLC1A1, TRHDE, PIP4P1, TP53AIP1, MTRF1, FANCA, CREBL2, HABP4, NPTN, SH3KBP1, ARHGAP20, REPS2, FAM174B, YIPF2, POLR3A, QTGAL, LRRC37A3, GPI, ATRNL1, COPG2, MOCOS, ADAMTSL2, ZNF48, MAZ, ATP9A, GNG2, VPS33B, PAK5, HS3ST4, BAG4, EPB41L4B, CPLX3, FAM117A, RRP7A, AP3D1, RLIM, CACNG1, ZNF821, DPYSL4, PTPN5, HLF, WSCD2, C2CD2L, GSS, TMEM62, ZNF521, PLA2G15, SMNDC1, SCML2, NTRK3, INO80C, ZNF682, TXNRD1, AJM1, ARK2C, MINAR1, TOP6BL, PITPNB, TUNAR, CTXN2, ZNF248, MINK1, CHGA, ZNF587B, DDX21, SYNE4, ALDH1A2, CADM1, FAIM2, FAM86B1, SEPTIN5, ABTB3, KATNB1, GNA11, GOLGA8H, SLX9, GSK3A, TBCD, CIC, PRDM4, ANKRD27, LRRC61, GPRASP1, M6PR, SHANK3, CDKL1, SUGT1, DNAJA3, PRDM11, KCNIP2, RTTN, ZNF468, CMAS, MYOM2, RBFOX2, CSNK1D, RET, AP3M2, ZNF304, AMN, GID8, MAPRE2, KPNA3, XRRA1, DMXL2, HTR2A, SKOR1, SLC37A3, SLC27A4, CALHM1, MAPK8IP1, PVR, RANGAP1, ATXN7L3, C1QL3, CACNA1C, FOXH1, LETM2, SLC17A7, HDIP1, SLC39A6, ZSCAN1, ZNF529, ZNF223, FSCN2, ZER1, NHSL2, ZG16B, PTPRA, CA11, CSMD3, ASMTL, PLBD2, LRRC14, BMERB1, RND1, POMT1, ZFP92, KLHL22, ZNF845, DTX1, TBCEL, SPDYE3, MPND, RAB40B, TIPE1, SKIDA1, DNAJC9, ERICH1, FAABTP, ZP3, TUBB3, YARS2, IDS, ATP1A3, CD274, EARS2, ZNF280B, ARHGDIG, EPOP, YPEL4, PNMA8A, AARD, FAM222B, TSPAN7, DHPS, WDR37, ACTR5, GOLGA7B, SPRING1, TMEM143, CES4A, NDUFA9, RNF41, LBHD2, TMEM38A, ZP1, PRC1, PDCD7, SCO1, LRFN5, B3GLCT, ZSWIM9, MFSD11, QPCTL, NYNRIN, B4GALNT1, PHLDA2, ENTPD6, RHBDL1, RHOT1, MAPK6, SMC2, CORO7, ZNF106, CAPN5, RNF24, XKR7, COL5A1, TAC3, MYADML2, PNMA6A, PPP1R37, ACVR1B, VAPA, CDS2, FOXRED1, DLG3, PTPRT, ZBTB7A, MAGEL2, ACE, PCSK2, TTC9C, ELAVL3, MN1, ARHGDIA, AMDHD1, HOMER3, TOP1, NBR1, RCVRN, CDH3, TMPRSS6, VPS33A, SLC16A2, NUDT4, SLC5A3, UNC119B, MADD, ZC3H7B, FAM110B, DYM, SLC25A16, GABRB3, RASGEF1A, ICAM5, STRC, TENM1, KIF12, ARFIP2, COQ6, GAD2, RAPGEF1, CTSF, NUDT11, UROS, KRAS, CA9, ECD, WNT5B, IKBKG, RTN4RL1, CDH24, TK1, RTL1, LYSMD4, ANKRD2, NPIPA5, TRIM9, FAM241B, CLEC4G, PDE4A, LPIN2, CCSER2, CLIP3, CAMKK1, NLK, SLC16A7, SPIRE2, SH2D3C, JKAMP, SPPL3, MRTFA, TOX4, MEAK7, PRKACA, PIP4P2, SYT12, FAM24B, STAU2, PBX3, TEDC2, RIMS4, UBQLN2, ALG11, RAD51, MAPK1, TPM1, SYNGR4, SFXN2, NAALAD2, ZNF69, PNMA1, RDH13, TCF25, PTPN3, GLT1D1, BMAL2, FAHD1, GNPTAB, JAG2, ZNF367, ZNF213, NEURL4, GNRH2, ZNF544, CSNK2A2, JPH3, NEURL1, ST8SIA3, ARHGAP35, KCNMA1, ACSL4, KRT86, TXNDC11, FERRY3, ZNF610, TTC8, LMO7, CHGB, ASXL3, RASSF7, PARD6A, WNK2, TMEM132A, HSP90B1, PKP2, ADAT1, CLVS1, FBXO3, ZNF410, SIRPA, ZNF597, DUSP4, GNAZ, TUB, P4HA3, FKBP1A, SLC39A4, DENR, PPTC7, SLC25A15, USP11, CRHR1, KRT8, CELF6, EFTUD2, CAMTA2, CALM3, GPR83, MOAP1, SH3GL2, FRMD3, ESRRA, PYGB, RPS6KA3, FAM234B, HAUS2, AACS, DUSP14, MYH10, SLC35D4, NOTUM, SIAE, SYT15B
Column: elife-70779-fig8-data2.xlsx-Raw_enrichment_results-Unnamed_99
Caption: of the adjusted p-value of each term. See also Figure 8—source data 1 and **Figure 8—source data 2**  Enrichment results of the genes in the consensus module (colored ‘turquoise’)

Genes (385): CABIN1, AKAP1, DNMT3B, SYT12, TDP1, ZFP3, SYNGR3, ZC4H2, GAS7, FOXD4, SRSF6, GNRH2, PLBD2, GCHFR, ARIH1, NAB2, SMPD3, SNCG, FAM86B2, C10orf88, FAM120A, MYCBP2, HAS3, KIFC2, CIC, ATP2A3, KRT18, PLCXD1, MESP1, CARS1, PLPP6, USB1, ATP6V1H, KAT14, PGAP6, CITED1, PKP2, RNFT2, WNT3, ZFR2, DESI1, GABRB3, SPPL3, PVR, SLC25A17, BLOC1S3, PRPF19, UTP23, UBFD1, RUNX1T1, ZNF689, ZNF239, ADPRM, DOP1B, MAGED4B, TTLL1, CCNE1, DLGAP2, KREMEN2, RACGAP1, ABHD12B, SAMD12, SIK2, TEF, GSG1L, CORO1C, CD6, FLOT2, CTXN1, KBTBD7, PDCD2L, MPND, SIRPA, C14orf132, CKAP2, RPS6KA4, ATP2B3, MOAP1, RAPGEF1, PGM2L1, DACT3, ULK3, MBD1, TIRAP, LIN52, KANSL2, NOPCHAP1, PSMD12, UBE2W, PNMA8B, TXNRD1, PPP1R3E, DEAF1, KREMEN1, FOXK2, GEMIN7, TBC1D13, MAPRE2, TMOD1, CAPRIN1, GPR19, CDIPT, NR4A1, PTPRT, UBXN2B, GPR176, STK32C, GNPNAT1, DEF8, SLC25A14, MKRN1, GBA2, FANCM, NEURL1, TBCD, ZNF25, CELF1, DNAJC9, HSP90B1, CAMKK2, ST8SIA1, GPRASP2, CALB2, SLC25A32, PGS1, SUGP2, TRMT6, CDKL5, MED21, ATXN7L3B, ARF3, ZPR1, MORN4, LYSMD2, FBXW9, NRGN, SLC27A2, CHRNA7, TMEM132D, ZNF329, RNASEH2B, CSTF1, ZNF814, DUSP5, TIGD7, KIF21A, CAMTA2, CCNDBP1, CLIP3, KCNA1, BRAP, SLC9A5, NIPSNAP3B, WSCD2, SLC39A6, POLR3A, PSPN, CA12, PPM1F, SLC38A6, PNMA6F, FBXL16, JSRP1, ZNF324B, SGSM2, ZMYM3, ZNF382, ZNF574, RMC1, KIF3B, PRR4, MRPL42, COMMD3, TXNDC16, HINFP, SLC25A22, SETX, ARNT2, UQCC1, FAM171A2, SIN3B, SYT13, CSDC2, GPATCH1, KLHL42, PTPN3, OLFM1, ARMH3, SC5D, ANXA11, RTL9, SLX4, ECPAS, RAD51AP1, CNNM1, DRICH1, BRCC3, PAK1, ATP6AP2, COL13A1, FOXRED2, PIP4K2B, GPC3, ZNF563, CTU2, PRDM10, ARHGDIA, YIPF2, PTPRS, GRIN2D, TAF4B, PFKP, SPMIP5, MAPK8, DENND6B, SPIRE2, TMEM223, COL27A1, CDIP1, NEU3, MEAK7, SULT2B1, FBXW5, ABCC1, GINS3, GRK2, TMEM132C, ASMT, DHPS, BCL2L10, SEH1L, PI4KA, MLLT3, PLEKHA2, NSMAF, USP10, ABCB9, ADAM12, QTGAL, STN1, NHS, ERVK3-1, NYAP1, APLP2, ANKRD13D, TMX4, ARL4D, MBTPS2, ZNF235, FHOD3, TMEM97, FAM163B, DDHD2, YWHAB, CYP27B1, TAFA2, RHBDL3, NUDT14, NANS, FUT1, CHPF2, TIMM10B, NEDD4L, ANKRD29, PIWIL4, LYSMD4, MARK4, RASGEF1A, CBLN2, KRT81, PCBP3, NETO2, STOML1, FKBP4, UBQLN1, CCDC47, CNKSR2, ANKRD26, PLXNA4, ACBD4, RIC3, TIMM29, AKAIN1, FRY, CHORDC1, CNMD, EPB41L3, UBR7, PRKCG, SLC7A8, CDCA5, GSR, TBC1D24, TM7SF3, MAFG, PPP1R16B, ASPG, TMEM62, LURAP1L, TRHDE, ST8SIA5, FAM117A, PIP5K1C, SEMA6B, RAC3, LRRC57, CSMD1, GABRA5, PSMD7, LBHD2, RUNDC3A, ZNF41, AS3MT, ADRA1D, SIX4, GFOD2, NOVA2, SEMA3C, ARVCF, FNDC3A, GSPT2, MC1R, PRMT1, ZNF134, DGKH, CILP, FBXL14, KIFBP, GINS1, AVP, SLC33A2, MEGF8, ACAD8, TCF25, VAT1L, TMEM185A, PRDM4, CHRNA4, SYNDIG1L, PYGB, LY6E, ZNF219, ZDHHC13, DGKZ, AKAP8, ELK3, SV2B, SCAF1, SYNGR4, SSTR3, GALC, GLE1, DENR, RORA, MRPS16, HRK, ZC3H7A, SPIDR, ZNF653, KAT7, ANKRD52, BLTP3B, ST6GALNAC6, NEXMIF, ZNF529, DNAJC5, GGH, HSP90AA1, HACD1, ZFP91, ANKEF1, GRIN2B, GLCE, BBC3, STXBP6, PANX2, SPTAN1, STXBP1, PPP1R12C, PDYN, CKMT1A, LENG9, TNK1, RGS9, CERS3
Column: elife-70779-fig8-data2.xlsx-Raw_enrichment_results-Unnamed_100
Caption: of the adjusted p-value of each term. See also Figure 8—source data 1 and **Figure 8—source data 2**  Enrichment results of the genes in the consensus module (colored ‘turquoise’)

Genes (397): ZP1, HS3ST3B1, CBX8, SMARCD3, DNAJC25, RASL10A, SGSM1, STK26, SLC41A2, WDR74, ANKRD29, TMEM145, CACNG8, CACNA2D1, SUPT16H, ZSCAN18, GLT1D1, PDCD7, UPB1, POLD3, RHOV, RDH13, PKNOX2, SLC9A6, TMEM132A, ZNF33A, GLB1L2, NRG1, FBXW9, KRT8, SPTAN1, ZNF239, PGBD4, KCNS1, SPNS2, BRD3OS, SARM1, ZNF839, BHLHE22, TOP1, ATP6V1G1, TPBGL, CACNB3, COL6A1, ZNF544, OCEL1, GABRB3, PDHA1, ADCK2, DLC1, TMOD2, PNCK, ZNF215, RPRML, ZER1, MAPK8IP2, WDR76, LIAT1, TCF25, RIMS2, ZBTB45, SNAP25, OBI1, CHTF8, GABRA5, GLYR1, PDZD8, FXYD2, KCNQ2, HRK, OGDHL, ZFP92, LPIN2, KLHL34, NEFH, SBK1, NDRG4, ZMYM3, NETO1, ASB2, KBTBD4, TMEM200C, RAB12, NCBP1, TMEM70, RMI1, CDYL2, ST13, C12orf75, ZNF169, KLHL13, KCTD1, RPS6KA6, SOHLH1, UBOX5, SCO1, SLC35C1, ARMC6, DDX3Y, ATP6V0C, DDN, GRK2, MCPH1, MYG1, MAL2, KIF23, TTC12, RRM1, PSMC1, ZSCAN29, PDP1, HYLS1, MTRFR, LIN7B, HSD11B1L, ACTR6, NMRK2, HAUS2, TMEM179, ADAMTS10, SLC16A2, KBTBD11, SESN3, DTX1, LRRC14, CELF4, BRSK1, GABBR2, NDUFA9, ANKRD13D, RBM12, EIF5AL1, SORL1, PPP3CB, SPRING1, FXYD6, FAM171A2, GABPB1, DNMT3B, GNB5, TRIM9, ECSIT, PHLPP2, TRAP1, ELK1, ELFN2, PANX1, PPP5C, STIM1, SETX, STRN3, UNC79, NANP, ADAM9, TMEM272, LY6H, ZDHHC21, HACD3, SART3, XKR4, MPP3, MNT, DPY19L2, KLHL9, ZNF132, CD274, METTL1, VPS51, LETM2, MTRF1, SEC23B, ABCB9, TRIM66, PPP1CA, LRRN4, PIGQ, BUB1B, KCNA5, ATG13, ZNF154, MRPS16, MAN1B1, TBCD, SEZ6, TOX2, DOLK, CYTH2, MEGF8, EXOC4, MEIOC, ISLR2, AP1G2, SPRYD3, LRRC20, TFR2, MANSC1, LRRC49, PITRM1, ABCD2, ZNF567, CDADC1, FBXW8, RAB22A, TSC1, AQP11, ZNF529, HPS6, FOXH1, STAM, CD99L2, SLK, DCTN5, GNAZ, PDYN, AP2A2, PTF1A, SYNDIG1L, OR13A1, MMP15, FASN, ZSCAN22, PKD1, LRP3, LASP1, CCNDBP1, TINCR, VWCE, TMPRSS9, NOTUM, GLT8D2, CFAP119, PITPNM3, SLC39A6, ZNF180, CTIF, AKAP11, RNF34, TJP3, AMN, FAM219B, SYT4, FAM174B, MOCOS, GH1, EPX, SBF1, CNNM2, PGK1, CDKN1B, CDK17, GOT1, CDC50B, ERCC6, NTN4, KCNH2, SEZ6L2, PLCB1, KLHL42, CHST15, INSYN2A, MCM4, SSTR3, ARSL, PCDH8, KLLN, LMTK3, EXOC3L2, NPIPA9, FOXK2, L3MBTL1, RIMBP2, APLP2, SDCBP, GPR137C, STRN4, ATXN7L3B, SMARCA4, CDHR1, KPTN, KIF21A, RAI2, KIAA0513, STS, CANT1, SPATA7, SUGT1, FMNL1, ZNRF1, RSL1D1, GNG13, CCDC91, PIP5KL1, ENTREP2, RAD21, TNPO2, ZNF597, NAP1L2, CACNG5, MED21, MCAT, ZNF512B, GIT2, SKA1, RMC1, ZNF569, OPCML, CDT1, RBM20, DHPS, WFDC2, SLC22A17, GPI, SEMA6B, BMP4, SH2D3C, PROSER3, H2AJ, GRIN2D, CSDC2, TMEM8B, CEMIP, POLR1G, TM2D3, WIZ, CS, NXPH4, SNAP29, C12orf43, CA8, HK1, AVP, ABCG4, PDK2, RAD23B, MASTL, TRMT61A, TOMM40, PRMT1, CCDC188, ZFP90, CORO1C, ITFG2, PDHX, GATD1, DBP, NRXN2, OSBPL8, DESI1, PRNP, GSKIP, GINS1, ARSG, SIM2, PKMYT1, ASIC1, FAM156A, PWWP2B, EDC4, ZFP3, RSPH14, ECPAS, C17orf75, TTC39C, USP10, KRABD4, NKPD1, HSD11B2, MDGA2, LTBP2, TPM1, CERS3, CALM3, KL, CACNA1C, BEX1, ITFG1, INSYN1, TMEM186, MEI1, WASHC2C, PI4K2A, BCAT1, SMARCA2, SLC25A23, NLGN2, GRP, PHLDB3, NECAB3, ACOT9, TIMM29, CPT1C, QTGAL, MESP2, SLC38A6, MYADML2, TUBB3, NELL1
Column: elife-70779-fig8-data2.xlsx-Raw_enrichment_results-Unnamed_101
Caption: of the adjusted p-value of each term. See also Figure 8—source data 1 and **Figure 8—source data 2**  Enrichment results of the genes in the consensus module (colored ‘turquoise’)

Genes (397): FGF13, FUT1, ERCC6L2, LETMD1, SLC24A3, CD27, LONP1, PTHLH, RAB2B, RRM1, KCNT1, MAST1, ADAMTS8, SLC35B4, BRAF, PRAG1, KLHL35, MYO5A, GNG2, PPP1R16A, PIGT, IGF1, DUSP26, ATP2B3, ATP7B, RASGRP2, PDZD4, AP4S1, NRIP2, CACNA1H, GNG10, FKBP4, GSPT1, HSD11B1L, DNAJC25, VPS18, CDKN2A, WASHC2C, KCNC2, GGH, PPP1CA, SMARCA4, ADCYAP1, ZG16B, KLHL1, SPC24, NANS, CCSER2, CTSA, TLNRD1, LURAP1L, VRK1, ZNF33B, MBOAT7, CHUK, CHRDL2, ARHGDIG, GPR83, PCDH20, GAL, TXNRD1, CCKBR, SPRYD4, PNMA8A, PLEKHA2, RTN4R, WDR5, PDE1B, MPP2, LRRC28, SCN4B, PTPRT, ZNF814, CORO7, NPIPA9, TTLL12, CAMK2G, ZFYVE27, SLC25A25, MCTS2, VWCE, DMXL2, VAPA, ZSCAN29, PHLDB3, ISM1, ZNF69, PYCR3, FAM234B, CORO1C, SLC35E1, CEND1, BBIP1, CILP, RTBDN, ESRRB, ZFTA, GSTO2, DCLK1, EFNB3, JPH1, ZNF584, FBXW9, ZNF562, KDM2B, CAMKK2, ZKSCAN2, DOC2A, PTPA, KIAA0753, CLDN6, GRIN1, FHOD3, SEZ6L, FBXW8, DGKH, GPC3, UTP4, RNF26, TRMT61A, TDP1, TUBB4A, STS, GNG7, DDA1, GABRG3, DESI1, CEP126, ZFP1, RNF152, PNMA3, ANKRD13D, CABIN1, CDH3, PDXP, KICS2, CCN3, PPP1R13B, TMEM62, UBOX5, ANO5, MOCOS, PTPRM, ATF5, TMEM191C, STT3A, TRAF3, ZNF570, CFAP20, CLVS1, ZNF875, EIF2S3, SLC25A42, KRT18, DDX54, EEF1A2, SREBF2, CEP170B, FASTKD5, DACT3, THAP10, TM2D3, NECAB3, LRRC10B, TMEM268, TCEAL1, SGSM1, WBP11, NDUFAF6, R3HDM2, MAP3K14, NR4A3, MAP1LC3A, PHKB, FTSJ1, DBNDD1, EEF2, AARD, ADPRM, NRIP3, CYP1A1, ATP23, KPNA3, TMTC1, CACUL1, ZNF286A, CRY2, OTOGL, GPRIN2, GNS, MAGEE2, PAK5, ZER1, CALM1, PLXDC1, TESC, USP11, JHY, TTC39C, HERC1, PAFAH1B1, CSNK1D, MAPK6, APAF1, SAMD10, THOC5, SKIDA1, RAC3, TBC1D13, LMTK3, IFIT1, APLP2, CDON, MYBBP1A, ACTL6B, CBX4, SPOCK2, RNF113A, MEGF8, PPP3CB, VAPB, BORCS5, RAB18, RAB40B, ACYP1, FAM180B, SDR16C5, SFTPA2, RAB40C, ZNHIT2, VLDLR, SBNO1, LTBP2, GABRA5, C19orf73, SNTG1, CDK5R1, WASHC2A, CLPTM1, MMP17, DRD2, COG1, SLC12A6, MYOM2, ATP6V0D1, PRPF40B, LRRK2, KPNA2, OAT, ESRP2, ZNF324, PPRC1, SETBP1, PPP1R12C, THNSL1, INA, MTCL1, DISP2, FKBP11, ADAM11, PCLO, PMM2, TUBGCP4, MARK4, FOSB, ISLR2, SHANK3, PCDH19, B3GAT1, TAF4B, VCPKMT, PDCD2L, ZNF653, FOXD4, RPP25, KRAS, PITPNM3, AKR1E2, RAB26, SAMD14, SLC23A2, DCC, ADAMTS13, SMARCD1, KIAA0513, VPS53, NAPA, CRYGN, ABITRAM, LRRC37A3, DEF8, TRIM37, STK35, CDH2, SLC2A13, PTPRE, MYO5B, MC1R, ERVK3-1, JPH4, ARK2N, VPS26B, FKRP, GNPNAT1, RIC3, LZTS3, ZNF821, INPP5A, NDFIP2, GCAT, SVOP, CBX8, SH3KBP1, MBTPS2, CENPN, PABPC1L2A, NANP, ARK2C, GCH1, DUS1L, ZNF575, DUOX2, AMDHD1, ST6GALNAC6, NOPCHAP1, IGFBP6, LRFN3, PTGR3, NRSN2, LRRC49, TSPYL2, GPN3, LRP12, BLOC1S3, CPNE6, GDAP1L1, TACR2, GDPGP1, AP2A1, MATK, CDK5, CKAP5, LYSMD4, CHM, SERP2, DDX24, GALNT8, FBXL19, LRRC37B, GSE1, MUC6, NAGPA, IL11, CD6, BCR, ZDHHC21, ZC3H7B, HLCS, GOT2, SULT1A1, TMEM132D, BMP2, QTGAL, KCNJ14, CPNE7, GDE1, MSL3, FXYD6, TBC1D10C, CDKL5, PPP1R37, ZNF829, TINCR, CYP7B1, ADAM32, TTC39B, CHRNA7, MTHFD1, TSC1, NUAK1, MAP2K5, FJX1, OGDHL, MAPK8IP2, PCNT, KPNB1, SULT2B1, RNFT2, TENM4, C8orf48, OTUB2, IFT38, NEFH, CCIN, AGTPBP1, ZDHHC15, PHF20
Column: elife-70779-fig8-data2.xlsx-Raw_enrichment_results-Unnamed_102
Caption: of the adjusted p-value of each term. See also Figure 8—source data 1 and **Figure 8—source data 2**  Enrichment results of the genes in the consensus module (colored ‘turquoise’)

Genes (395): GPR158, ELK1, COL5A1, DDX55, SAFB, POLR3B, PARG, PGAP6, ULK1, ZSCAN22, EEF2K, MEX3B, FAM241B, GALR1, SRSF6, FASTKD5, DOLK, ZBTB25, RPUSD4, NOLC1, DLG4, TBC1D30, SORCS1, SFRP5, RAP1GAP2, AKR1C1, B3GNT4, ZBTB7A, EBP, TPSB2, TP53BP1, ASB6, SULT4A1, PLCXD1, FAIM2, TBKBP1, PSMC1, NIPSNAP1, TMTC1, CCDC92, GSG1, SHOC2, SLC9A6, LPCAT4, SPINDOC, SPATA2L, GDPD5, SYT7, IQSEC3, TMEM255A, TNFRSF13C, MAGEE1, SMARCA2, DHRS2, MAGED2, LYSMD4, N4BP1, THAP10, PXDNL, NIN, MCMDC2, GCAT, CIPC, BICDL2, LPIN2, ZNF569, UBE3B, TAF4B, TEF, XKR7, MAP4K2, BEAN1, ZNF623, SYT15, KIF20B, ACVR1B, C1QTNF4, ALG1, ARSG, MFHAS1, L1CAM, ZFR2, LSM14B, PDK3, RNF208, RHNO1, CACNB1, DHDH, PROSER3, SKOR1, CENPV, TCEA2, RAB37, ZNF563, SESN3, RAB9B, GDAP1, INHBE, MAPK8IP1, LZTS3, SEMA3E, PTPRA, NT5DC3, ESRRB, LONP1, BMP4, LYSMD2, MICU1, CCNDBP1, CABIN1, GALNT18, AGAP3, OPCML, SCAMP5, SOHLH2, CNOT4, INSM1, FOXK2, NKX1-2, CDYL2, KCTD1, ZNF570, CSMD1, PLPPR2, MAST1, LRRC10B, ESYT1, PDZD4, LRRK2, GTPBP3, AFF2, CAMSAP1, HAPSTR1, GPR137C, BAG5, WFDC2, HRK, GINS3, PPP6R1, PPFIA3, FHOD3, ZDHHC21, CAPRIN2, SYT5, ASAH2B, ZMAT4, DAPK1, CHAC1, CPLX3, SCN4B, KLHL1, MAP1LC3A, NIP7, TESC, AKAP5, SGCZ, IRF2BPL, RAD23A, WAC, HACD3, GABRG3, STRN4, ARHGAP35, XPOT, AP3M1, IFFO1, ZFPM2, MAP7D2, AGAP4, SLC33A2, HAS3, SNAPC3, EPN3, UNC5D, MPZL3, SORCS3, ALDH1A2, SGSH, SHANK3, SMIM45, EXT1, SLC2A6, MAP6, TMEM35A, FANCF, GLOD4, TBC1D31, KNDC1, TLCD3B, GNG10, EIF3A, PCDH19, BABAM1, DIRAS1, ACBD4, ZNF668, ACRV1, VAPA, NECAB2, SRP54, ASTN2, PIP5KL1, SRXN1, ZBTB45, KCNV2, FMN1, CAPN1, SLC12A5, DDN, GGH, TOX4, BCL2L10, APBB1, ARHGAP44, RGS9, KRTAP5-9, CSTPP1, HDHD2, CASKIN1, FRMPD4, CREBL2, CARMIL2, UNC119, EPB41L1, SNCG, KSR2, MYPOP, CWF19L1, ALKBH6, RCCD1, ZNRF1, C16orf95, ASIC2, DYM, PRKAG2, RIMBP2, AKAP11, CERS3, KCNC3, ZSCAN18, POLR1G, LRRC4C, TMX4, GNE, ZW10, EBF3, CABYR, FXYD7, PSMD11, KCNAB3, TOLLIP, ASPHD2, PPP1R37, UFSP1, ADAM9, SLC16A7, BIRC2, KIF3B, MBD2, PPP1R9B, PITPNM1, UBE2L3, NUTM2B, PDCD11, SHF, GPRIN2, PTDSS1, TRIM66, MAP2K4, DCAF11, COMMD3, ALG11, BHLHE22, TMEM245, BAHD1, SGSM1, EIF3C, TMEM143, ANKS1B, THYN1, PIN1, UBE2S, RITA1, TUBGCP4, TNFSF9, THUMPD1, CALR, CNTN1, CDIP1, SUSD1, ATRX, DOC2B, YJEFN3, ANKRD42, C12orf75, ASPG, SH3KBP1, RAB12, GPR68, PPP4R4, LOC122526780, ELK3, ST8SIA5, DLEU7, ERCC2, MTFMT, XRRA1, CSNK1D, ALOX15, TMEM178B, LBHD2, HEXIM1, ADAMTS13, LMAN1L, FITM2, USP2, LILRB5, GRK3, GSE1, HS3ST4, CRHR1, ENTREP2, SLC25A22, PHLDB3, ATF5, CAMK2G, PENK, ZNF367, RET, MPPE1, FLYWCH1, DDRGK1, SIAH3, RERG, TUBB3, GGT7, DACH1, STX17, CORO2A, SLITRK1, PRPS2, TTPAL, FASN, LIN7A, PTGES2, ELAVL3, SCARF2, ELAVL2, B4GALT6, GLS2, GALR3, ARHGDIG, DYRK1A, SHISA9, CDS2, CELF4, RHBDL1, ADAMTS8, TM7SF3, ANKEF1, POU6F1, CA4, TNFRSF11A, TTC39B, ECSIT, FGD1, PPP1CA, MYG1, RNF34, XRCC1, SLX4, BCL11B, LSM12, CBX4, SCAF1, FHIP1B, HSPA8, NR2E3, WDHD1, FAM216A, MLLT1, TASP1, TBC1D10C, STMN3, ABTB3, DBP, IL17RA, PLA2G15, TBC1D13, CRIP2, PNMA8B, ZNF132, KCNA5, SULT2B1, TBCD
Column: elife-70779-fig8-data2.xlsx-Raw_enrichment_results-Unnamed_103
Caption: of the adjusted p-value of each term. See also Figure 8—source data 1 and **Figure 8—source data 2**  Enrichment results of the genes in the consensus module (colored ‘turquoise’)

Genes (391): SYTL2, PPFIA2, RHEBL1, SS18L1, ALDOC, GAD2, DNAAF9, CCDC88C, CYP46A1, CAMSAP3, SNAP25, CPEB1, LIPG, AFG2B, SLC26A11, RORA, MARK2, CYSRT1, ADAMTSL2, TRIB3, MTPN, DENR, LRFN3, XIAP, OPA3, FAM219B, NECAB2, ZNF441, AKR1C2, FBXO22, TMEM184B, GAREM1, TMEM63C, CUX2, TTPAL, KLHL22, GLTPD2, TSPAN9, RPP25, ACP2, NAPG, ARK2C, SNAPC3, FARSA, PLCB1, GNS, INIP, SLC1A1, TTC39B, H4C16, BBC3, DYM, TIMM8A, CDK17, ABHD8, GABBR2, TUNAR, CCDC34, TMOD2, ANKRD54, AP3M1, MRM3, POLR3B, GLB1L3, PDZD7, UBQLN2, CA11, TMEM250, CAMKK1, HTR2A, HSD11B1L, CSNK2A3, PGK1, ELOVL3, KLLN, MAPK3, TPBGL, PKIG, ATP6AP1, TMEM132E, CMTM4, ST8SIA3, GLCE, MMP17, IER2, CCNY, ZNF382, PI15, PGBD4, GRIN2D, SAMM50, CACNG1, FHL1, TMEM25, BLTP3B, SSTR1, KIF5A, CCNA1, UGCG, GOLGA8H, CBLN1, EPN1, KCNC3, HEXIM2, POLR1G, CMTM1, RACGAP1, IPO4, COG1, PTGES3, MBTPS1, CA10, NUTM2E, FBXL16, PUS7L, CBX5, PTPN20, BMAL2, TMED6, HPS4, CD27, DNMT3B, API5, PTCHD1, SIPA1L3, GAL, AFG3L2, MTCL1, CABP7, HTR7, XYLT2, CDH22, STAC2, MRTFB, PRC1, TRPC6, RAB27B, ASB7, ZNF630, DBNDD1, CNTN1, HDX, DOLK, HEXIM1, MCU, RPH3AL, INPP5J, TUSC1, SORCS1, SLC6A15, BMP4, NOVA2, PTF1A, INTS6, SP6, ALOXE3, TCERG1L, CDKN1B, ADAM32, DESI1, SLC25A23, WSB2, DGKZ, ZFP1, SMIM45, DENND5B, UNKL, SCAF1, SUGT1, PLBD2, VPS39, CDIN1, AP2A2, HSP90B1, PRSS55, SPHK2, TRAP1, CDKN3, CSTF2T, BPNT2, EPB41L3, YBX2, LHB, DLGAP4, ANKRD52, SULT1A2, TBC1D8B, CYP7B1, CCDC106, CHGB, APOOL, HDAC5, TUSC3, ELAVL3, SPTB, CALHM1, ICAM5, ATCAY, PTPA, NKX6-3, PLD6, RNF121, RIC8B, DAGLA, KCTD1, SLC25A45, KCNG2, CIPC, ARHGDIG, REXO5, EIF1AX, SLC2A6, SYT15, HDHD2, MAP2K1, ZNF213, ACY3, ABCF2, NRIP3, RASGEF1A, KSR2, MGRN1, RALBP1, ZNF503, KDM2B, AP1S2, ENOX1, GNB3, OPRK1, XKR9, ABRAXAS2, SLC25A41, HPX, TUBGCP5, FBXW8, RAB40B, SCRT2, LIG3, PRMT1, RAB11FIP3, ZNF707, ZNF544, MAP1A, TMSB15A, TERF2, NSF, GDI1, ADRA2A, PUS1, MMP24, ELAC2, METTL2A, TUBGCP2, TBC1D10C, TBC1D16, VLDLR, DACH1, TMEM65, TRIM32, GP6, MAL2, TAMALIN, IRGQ, WIF1, ACAD8, FXYD2, DGAT2, PPP2R5B, GPRIN2, XK, TAB3, INVS, PRSS8, ENTREP2, POLR1E, GALNT11, CDK20, TOR1A, ZNF540, OPCML, ATP2A2, OXR1, SEPTIN3, CARMIL3, ALKBH6, COL13A1, PBX4, HABP4, RIMS4, LRRC14, SRPRA, TMEM121B, PKMYT1, ZSCAN29, GRAMD1B, CDH7, ACOT8, ZNF584, PRDM15, CILP, TSPYL5, DDRGK1, USP51, AGK, FBXO31, LOC102724594, KLF5, TAFA2, ZNF575, GRK5, MCPH1, CSNK1D, THY1, MAPK1, DEF8, BHLHE22, ERC1, ZNF324B, BRF2, CCDC32, WASHC2A, SEMA3A, HYLS1, GRIN2A, SENP8, PARD6A, SH3GL2, GOLGA7B, METTL22, FKRP, DNASE1L1, COX10, NACC1, SLC7A6, SPIRE2, FADS6, EIF5, MPZL3, DNAJC5, CCKBR, FBXO34, CDR2, PDE1B, SLITRK5, PNMA6A, GIT2, RTBDN, NAPB, WNT11, RBM23, GPR68, MLST8, BLOC1S3, LPIN2, ABHD12B, NDUFAF5, LRRC55, ASMTL, SGSM1, GNRH2, TRAPPC2, SLC25A25, CAPRIN2, DNM1, MOB2, SHD, PGAP6, ZNF653, OLFM1, BRSK1, TMEM179, RAB15, UNC13A, PTPRO, PCSK1N, THOP1, FRRS1L, SMNDC1, BOLA2, GARIN5A, MN1, CELF4, SYT7, CALM3, ACHE, ACVR1B, PRDM4, CDH2, GRIA4, MED31, GNB5
Column: elife-70779-fig8-data2.xlsx-Raw_enrichment_results-Unnamed_104
Caption: of the adjusted p-value of each term. See also Figure 8—source data 1 and **Figure 8—source data 2**  Enrichment results of the genes in the consensus module (colored ‘turquoise’)

Genes (395): NEURL1, VAPA, KITLG, MYPOP, ENDOV, METTL15, CDKN3, SFXN3, ARK2C, MAST1, SGSH, RIC8B, CNNM1, GRIA4, USP20, PLEKHA5, ASXL3, NGB, TOM1L1, YEATS4, SMNDC1, SLC66A2, RRP7A, EXOC6, GLT8D2, TMEM117, UCHL3, PRMT7, TUBB4A, BCL11B, ATP2B3, RAD51D, FOXRED2, GLYR1, GNAL, UBQLN2, GALNT9, CHPF2, NR4A1, LIPG, SCG5, VAMP2, ACOT9, ZDHHC22, WSCD2, MSANTD4, TOLLIP, ZNF540, OTUB1, KCTD2, MPPE1, NRG4, DKK1, RFC5, CLCN7, SYT15B, MN1, CKMT1B, RNF139, LAMP5, VPS26B, PARP6, PYDC1, FBXO10, CSNK2A1, FUT1, DDX25, TEKT5, WNT11, CCN3, AKAIN1, SEPTIN3, NMRK2, ACTR6, NLE1, RRAGA, IER2, H2AJ, GLRA2, DCLRE1A, YWHAB, HPS4, PTGES2, PTPA, TAMALIN, ZNF263, NLGN2, APBB1, TLK2, MSC, PTCHD1, HS3ST3B1, GVQW3, CDH24, FAM110B, PRICKLE1, ATP6AP1, ABR, GARIN5A, AARS1, ZC2HC1A, ZNF503, SPIN1, SCARB1, LIN7B, HTR7, SH3GL2, TUBGCP4, SEMA3D, NOMO1, LONP1, ATP6V1H, FBXL20, ASB6, DDA1, PEG3, CELF6, ANKRD26, ASIC1, WARS1, SYNDIG1, PEX26, CEP170B, CASK, EIF2S1, HOMER2, GAL, PITPNB, TRIM3, USP5, KCTD4, MZT1, CDCA5, MBTPS1, CHRNA7, RAI1, XRCC1, ARMCX5, AVP, ZMAT4, SEC16A, CHORDC1, KPNA2, MPZL3, SULT1A1, ZXDB, RAB15, PARP11, NDN, ACSL4, ULK1, PRDM4, CS, PGAP6, PRMT1, C11orf68, TUBB4B, NRSN2, ZNF132, DUSP5, TPM1, GNG2, ADAMTSL2, NECAB3, DOC2B, GOLGA2, HECTD4, SPRING1, LRTM2, MYO5A, FMNL1, ZNF556, SUSD1, TRMT61A, SEH1L, HSDL1, LMTK3, KCNC3, SCN3B, CHGA, ARHGAP35, CBLN2, NOB1, TMEM25, EPN3, RAB40B, PLCB1, GRIK4, ANK1, ATRN, NR4A3, FGF13, PIM2, KPTN, PGP, SCAMP5, PTPN20, BICD1, ATP2A3, MAPK6, UQCC1, EIF3L, PLAA, GID8, CKAP2, EXOC3L2, FAM163B, MTMR9, DACT3, BSPRY, TRIP11, ASAH2B, EPHB6, PLPP6, CALM3, RSPO2, CACNA1A, NUDT15, B4GALT6, INPP5F, GBF1, TCF20, NRIP1, MACROD2, CRK, RPUSD2, MAP1LC3A, CA7, HAPSTR1, C14orf132, QPCTL, SV2B, DUSP8, AP1S1, SHROOM2, DZIP1, UROS, FOXRED1, NEDD4L, SNAPC3, POLR3E, UBL4A, CNMD, ZNF69, SUDS3, KCNB1, EML1, PIANP, ZNF689, JPH3, LCTL, MINK1, RBBP7, TGFBR3L, SENP8, TMOD1, ADISSP, RPS6KA6, GDI1, CDKN2D, ARMC7, DCAF11, C17orf100, AIFM2, CHRM4, RTN4RL2, ANKRD16, ZNF711, PNPO, APAF1, RHOF, DAGLA, CCDC157, SEC23A, ANXA11, ARHGAP28, CTXN2, TBCD, ASH2L, GCH1, MEIS2, TCF25, SPINT2, CTIF, ZNF667, DYNLT3, GLB1L2, NPIPB12, MADD, PWWP2B, FAM234B, SAMD10, PDE1B, SOHLH1, ZNF239, HSD17B12, RPP25, ARMCX1, CALR, SLC1A1, ATP2A2, NDRG3, CHRM2, ZNF280B, KLHDC4, MAP2K1, QTGAL, DENND5B, ST8SIA3, PPP1R12C, MPND, ABCB9, ZNF441, ARCN1, ZNF106, ESYT1, PKNOX1, SORD, EPB41L4B, CYP7B1, PRIM1, CDH2, XRCC2, ZSWIM3, KCNK15, NAP1L3, WNT3, HROB, RIMS4, NECAB2, TNFRSF13C, ALKBH6, MTDH, TMEFF1, FOXD4, MICU3, SACK1H, CALY, KCNJ4, TM2D3, PORCN, SIPA1L3, SLC35F4, BRINP1, FAM222B, SPAG4, LHB, BMAL1, TUBA1B, SLC25A23, PTHLH, ZNF567, TBC1D30, TESMIN, KREMEN1, PIP4K2C, LYPD5, HEATR3, PRAG1, DPY19L2, GLB1L3, CENPV, FEN1, SLC25A15, BICDL2, PDE2A, PRMT8, NUP50, PIGQ, DNAAF9, TESC, GNG13, FAM110A, SLC12A6, TGM1, ZNF324, NOL4, MCMDC2, ZNF626, USP31, ZNF248, DNAJC9, TENM1, THAP11, IPO7, ADCY9, ASPDH, GPR158, INSL3, HEXIM2, CCDC106, P2RX6, PITPNM1, KLHL35, KCNMA1
Column: elife-70779-fig8-data2.xlsx-Raw_enrichment_results-Unnamed_105
Caption: of the adjusted p-value of each term. See also Figure 8—source data 1 and **Figure 8—source data 2**  Enrichment results of the genes in the consensus module (colored ‘turquoise’)

Paper: PMC9005191 (part 12 of 167)
